Paper: PMC6151003
Source: Rummagene, which extracts columns of genes from supplementary tables. Genes are given as human symbols even where the study used another organism, and not in the table's order.

Column: 12935_2018_637_MOESM1_ESM.docx-1-Additional_file_Table_S2_The_list_of_identified_differentially_expressed_genes_3
Caption: Further, using **1**  Additional file 1: Table S1. The list of primers. Table S2. The list of identified differentially expressed genes
Genes (99): APOA1, APOBEC2, AQP4, ATP4A, ATP4B, B3GAT1, BEX1, CA9, CAPN13, CCKBR, CCN5, CELA3A, CELA3B, CHGA, CHIA, CKB, CKM, CKMT2, CLIC6, COL2A1, CPA2, CXCL10, CXCL9, DNER, DRD5, DUOX1, DUOX2, DUOXA2, EEF1A2, ENTPD8, ETNPPL, FAM3B, FBP2, FMO5, FOLR1, GDF5, GHRL, GKN1, GPER1, GREM2, HDC, HMGCS2, HOMER2, HPN, IDO1, IGFALS, IRX3, KCNE2, KCNJ16, KLK11, LIPF, LONRF2, LTF, MAL, MT1G, MT1H, MUC6, MUCL3, MYOC, MYRIP, NKX6-2, OGN, OLFM4, ORM2, PCOLCE2, PDIA2, PDILT, PGA3, PGC, PLCXD3, PLEKHM3, PLIN4, PSAPL1, PSCA, PTGER3, REG3A, REG3G, RGN, RORC, SCARA5, SCGB2A1, SLC15A1, SLC28A2, SLC60A1, SMAD5, SOSTDC1, SOWAHA, SSC5D, SST, SULT2A1, TFF1, TFF2, THOC6, TMEM184A, TPD52L1, TRIM50, TTR, VEGFD, WFDC2
